Gene lists read by software from the paper's tables and supplementary files (Rummagene). Names were converted to human gene symbols, whatever the organism studied; row order is not kept.

Genes (5): VEGFA CYP1A1 CYP3A4 PTGS2 PPARG
Column: main.nxml--Target_genes
Caption: Tools. The Gibbs free energies between active compounds and potential targets are displayed in **Table 4**  Gibbs free energy results from molecular docking calculationCYP1A1CYP3A4PPARGPTGS2VEGFA

Paper: PMC10696199
